Gene lists read by software from the paper's tables and supplementary files (Rummagene). Names were converted to human gene symbols, whatever the organism studied; row order is not kept.

Genes (8): ACADL C8B CFP CKS2 CYP3A4 G6PC1 LPA SOCS2
Column: medi-101-e29548.nxml--Genes
Caption: 37 of the 309 DEGs were disconnected from the network. Ultimately, a total of **2**  Hub gene related network informationCKS2C8BCYP3A4LPAG6PCSOCS2CFPACADL

Paper: PMC9388022
